Paper: PMC10499021
Gene lists read by software from the paper's tables and supplementary files (Rummagene). Names were converted to human gene symbols, whatever the organism studied; row order is not kept.

Column: Supplementary_Table_4.xlsx-biFET_PMN_KO-Unnamed_4; Supplementary_Table_4.xlsx-BiFET_PMN_WT-Unnamed_4; Supplementary_Table_4.xlsx-biFET_GMP_KO-Unnamed_4; Supplementary_Table_4.xlsx-biFET_GMP_WT-Unnamed_4
Caption: in peaks that were lost in GMPs when RUNX1 was deleted (Supplemental Fig. S5A; **Supplemental Table S4**)
Genes (560): ALX3 ARGFX ARNT2 ASCL1 ATF2 ATF3 ATF4 ATF6 ATF7 ATOH7 BACH1 BACH2 BARHL1 BARHL2 BARX1 BARX2 BATF BATF3 BCL6 BCL6B BHLHE22 BHLHE23 BHLHE40 BHLHE41 BSX CDX1 CDX2 CDX4 CEBPA CEBPB CEBPD CEBPE CEBPG CENPB CLOCK CREB1 CREB3 CREB3L1 CREB3L4 CREM CTCF CTCFL CUX1 CUX2 DBP DLX5 DLX6 DMRT3 DMRTA2 DMRTC2 DPRX DRGX DUX4 DUXA E2F1 E2F2 E2F3 E2F4 E2F6 E2F7 E2F8 EBF1 EBF3 EGR1 EGR2 EGR3 EGR4 EHF ELF1 ELF2 ELF3 ELF4 ELF5 ELK1 ELK3 ELK4 EMX1 EMX2 EN1 EN2 EOMES ERF ERG ESR1 ESR2 ESRRA ESRRB ESX1 ETS1 ETS2 ETV1 ETV2 ETV3 ETV4 ETV5 ETV6 EVX1 EVX2 FERD3L FEV FIGLA FLI1 FOS FOSL1 FOSL2 FOXA1 FOXA2 FOXA3 FOXB1 FOXC1 FOXC2 FOXD1 FOXD2 FOXE1 FOXF2 FOXG1 FOXH1 FOXI1 FOXK1 FOXK2 FOXL1 FOXN3 FOXO3 FOXO4 FOXO6 FOXP1 FOXP2 FOXP3 GABPA GATA1 GATA2 GATA3 GATA4 GATA5 GATA6 GBX1 GBX2 GCM1 GCM2 GFI1 GLI2 GLI3 GLIS1 GLIS2 GLIS3 GMEB2 GRHL1 GRHL2 GSC GSC2 GSX1 GSX2 HAND2 HES1 HES2 HES5 HES6 HES7 HESX1 HEY1 HEY2 HIC2 HIF1A HINFP HLF HLTF HMBOX1 HNF1A HNF1B HNF4A HNF4G HOXA1 HOXA10 HOXA13 HOXA2 HOXA4 HOXA5 HOXA6 HOXA7 HOXA9 HOXB13 HOXB2 HOXB3 HOXB4 HOXB5 HOXB6 HOXB7 HOXB8 HOXB9 HOXC10 HOXC11 HOXC12 HOXC13 HOXC4 HOXC8 HOXC9 HOXD10 HOXD11 HOXD12 HOXD13 HOXD3 HOXD4 HOXD8 HOXD9 HSF1 HSF2 HSF4 IKZF1 INSM1 IRF1 IRF2 IRF3 IRF4 IRF5 IRF6 IRF7 IRF8 IRF9 ISL2 ISX JDP2 JUN JUNB JUND KLF10 KLF11 KLF13 KLF14 KLF15 KLF16 KLF17 KLF2 KLF3 KLF4 KLF5 KLF6 KLF9 LBX1 LBX2 LEF1 LHX1 LHX2 LHX5 LHX6 LHX9 LIN54 LMX1A LMX1B MAF MAFA MAFF MAFG MAFK MAX MAZ MEF2A MEF2B MEF2C MEF2D MEIS1 MEIS2 MEIS3 MEOX1 MEOX2 MGA MITF MIXL1 MLX MLXIPL MNT MNX1 MSANTD3 MSC MSGN1 MSX1 MSX2 MTF1 MXI1 MYB MYBL1 MYBL2 MYC MYCN MYF5 MYF6 MYOD1 MYOG MZF1 NEUROD1 NEUROD2 NEUROG1 NEUROG2 NFAT5 NFATC1 NFATC2 NFATC3 NFATC4 NFE2 NFE2L1 NFIA NFIB NFIC NFIL3 NFIX NFKB1 NFKB2 NFYA NFYB NFYC NHLH1 NHLH2 NKX2-2 NKX2-3 NKX2-5 NKX2-8 NKX6-1 NKX6-2 NKX6-3 NOTO NR1D1 NR1D2 NR1H4 NR1I2 NR1I3 NR2C1 NR2C2 NR2F1 NR2F2 NR3C1 NR3C2 NR4A1 NR4A2 NR5A1 NR6A1 NRF1 NRL OLIG1 OLIG2 OLIG3 ONECUT1 ONECUT2 ONECUT3 OSR1 OSR2 OTX1 OTX2 OVOL1 OVOL2 PAX1 PAX3 PAX4 PAX5 PAX6 PAX7 PAX9 PBX1 PBX2 PBX3 PDX1 PHOX2A PHOX2B PITX1 PITX2 PITX3 PKNOX1 PKNOX2 PLAG1 PLAGL2 POU1F1 POU2F1 POU2F2 POU2F3 POU3F1 POU3F2 POU3F3 POU3F4 POU4F1 POU4F2 POU4F3 POU5F1 POU5F1B POU6F1 POU6F2 PPARD PPARG PRDM1 PRDM4 PROP1 PROX1 PRRX1 PRRX2 RARA RAX RAX2 RBPJ REL RELA RELB REST RFX1 RFX2 RFX3 RFX4 RFX5 RFX7 RHOXF1 RORA RORB RORC RREB1 RUNX1 RUNX2 RUNX3 RXRB RXRG SCRT1 SCRT2 SHOX SIX1 SIX2 SMAD3 SMAD5 SNAI1 SNAI2 SNAI3 SOHLH2 SOX10 SOX12 SOX13 SOX14 SOX15 SOX18 SOX2 SOX21 SOX4 SOX8 SOX9 SP1 SP2 SP3 SP4 SP8 SP9 SPDEF SPI1 SPIB SPIC SREBF1 SREBF2 SRF SRY STAT1 STAT3 TBP TBR1 TBX1 TBX15 TBX18 TBX19 TBX2 TBX20 TBX21 TBX3 TBX4 TBX5 TBX6 TBXT TCF3 TCF4 TCF7 TCF7L1 TCF7L2 TCFL5 TEAD1 TEAD2 TEAD3 TEAD4 TEF TF TFAP2A TFAP2B TFAP2C TFAP2E TFAP4 TFCP2 TFDP1 TFE3 TFEB TFEC TGIF1 TGIF2 TGIF2LX TGIF2LY THAP1 THAP11 THRB TLX2 TP53 TP63 TP73 TWIST1 UNCX USF1 USF2 VAX1 VAX2 VDR VENTX VEZF1 VSX1 VSX2 XBP1 YY1 YY2 ZBED1 ZBTB12 ZBTB14 ZBTB18 ZBTB26 ZBTB32 ZBTB33 ZBTB6 ZBTB7A ZBTB7B ZBTB7C ZEB1 ZFP42 ZFP57 ZIC1 ZIC3 ZIC4 ZIC5 ZKSCAN1 ZKSCAN5 ZNF135 ZNF136 ZNF140 ZNF143 ZNF148 ZNF16 ZNF24 ZNF263 ZNF274 ZNF282 ZNF317 ZNF341 ZNF354C ZNF382 ZNF384 ZNF410 ZNF449 ZNF460 ZNF528 ZNF652 ZNF682 ZNF684 ZNF740 ZNF75D ZSCAN29 ZSCAN4

Column: Supplementary_Table_4.xlsx-motif_GMP_Gained-Enriched_motifs_under_ATAC-_seq_peaks_gained_in_Runx1ΔGMP_GMPs_relative_to_control
Caption: in peaks that were lost in GMPs when RUNX1 was deleted (Supplemental Fig. S5A; **Supplemental Table S4**)
Genes (378): ALX3 ARNT2 ASCL1 BCL6 BCL6B BHLHE22 BSX CLOCK CREB3L1 CREM CTCF CTCFL E2F6 E2F7 EBF1 EBF3 EGR1 EGR2 EGR3 EGR4 EHF ELF1 ELF2 ELF3 ELF4 ELK1 ELK3 ELK4 ERF ESR1 ESR2 ESRRA ESRRB ETS1 ETS2 ETV1 ETV2 ETV3 ETV4 ETV5 ETV6 ETV7 FERD3L FEV FIGLA FLI1 FOS FOSL2 FOXA1 FOXA2 FOXA3 FOXB1 FOXC1 FOXC2 FOXD1 FOXD2 FOXD3 FOXE1 FOXF2 FOXG1 FOXH1 FOXI1 FOXK1 FOXK2 FOXL1 FOXN3 FOXO4 FOXO6 FOXP1 FOXP2 FOXP3 GABPA GBX2 GCM1 GFI1 GLIS2 GLIS3 GRHL1 GRHL2 GSC GSC2 GSX1 GSX2 HAND2 HES6 HIC2 HNF4A HNF4G HOXA7 HOXB13 HOXB3 HOXB8 HOXC13 HOXD8 HSF1 HSF2 HSF4 IKZF1 INSM1 IRF2 IRF3 IRF4 IRF5 IRF7 IRF8 IRF9 ISL2 ISX KLF1 KLF10 KLF11 KLF12 KLF13 KLF14 KLF15 KLF16 KLF17 KLF2 KLF3 KLF4 KLF5 KLF6 KLF7 KLF9 LBX2 LHX2 LIN54 MAF MAFA MAFF MAFK MAX MAZ MEF2A MEF2B MEF2C MEF2D MEIS1 MEIS2 MEIS3 MGA MITF MIXL1 MNT MSANTD3 MSC MSX1 MSX2 MTF1 MXI1 MYC MYF5 MYF6 MYOD1 MYOG MZF1 NEUROD1 NEUROG2 NFATC3 NFATC4 NFIA NFIB NFIC NFIX NFYA NFYB NFYC NHLH1 NHLH2 NKX2-2 NKX2-3 NKX2-4 NKX2-8 NR1D1 NR1D2 NR1I2 NR1I3 NR2C1 NR2C2 NR2F1 NR2F2 NR2F6 NR3C1 NR3C2 NR4A1 NR4A2 NR5A1 NR6A1 NRL ONECUT1 ONECUT3 OSR1 OSR2 OTX1 OTX2 PATZ1 PAX5 PAX6 PBX3 PITX1 PITX2 PITX3 PKNOX1 PKNOX2 PLAG1 PLAGL2 POU1F1 POU2F1 POU2F2 POU2F3 POU3F1 POU3F2 POU3F4 POU4F3 POU5F1 POU5F1B PPARD PPARG PRDM1 PRDM9 PRRX1 RARA RARB RARG RAX2 RBPJ REL RELA RELB REST RHOXF1 RORA RORC RREB1 RXRB RXRG SATB1 SHOX SIX1 SIX2 SMAD2 SMAD3 SNAI1 SNAI2 SNAI3 SOX10 SOX13 SOX15 SOX4 SOX9 SP1 SP2 SP3 SP4 SP5 SP8 SP9 SPDEF SPIB SPIC SREBF1 SREBF2 SRF STAT1 STAT3 TBP TBX1 TBX15 TBX18 TBX2 TBX20 TBX21 TBX3 TBX4 TBX5 TCF12 TCF3 TCF4 TCF7 TCF7L1 TCF7L2 TEAD1 TEAD2 TEAD3 TEAD4 TF TFAP2A TFAP2B TFAP2C TFAP2E TFAP4 TFDP1 TFE3 TFEB TFEC TGIF1 TGIF2 TGIF2LX TGIF2LY THAP1 THRA THRB TP53 TP63 TP73 TWIST1 UNCX USF1 USF2 VEZF1 ZBTB12 ZBTB18 ZBTB26 ZBTB6 ZBTB7A ZEB1 ZFP14 ZFP42 ZIC1 ZIC4 ZIC5 ZIM3 ZKSCAN1 ZKSCAN3 ZKSCAN5 ZNF135 ZNF136 ZNF140 ZNF143 ZNF148 ZNF16 ZNF189 ZNF214 ZNF24 ZNF257 ZNF263 ZNF274 ZNF281 ZNF282 ZNF317 ZNF320 ZNF324 ZNF331 ZNF341 ZNF343 ZNF354A ZNF354C ZNF384 ZNF416 ZNF418 ZNF449 ZNF454 ZNF460 ZNF528 ZNF530 ZNF549 ZNF574 ZNF582 ZNF610 ZNF652 ZNF667 ZNF675 ZNF680 ZNF682 ZNF684 ZNF692 ZNF701 ZNF707 ZNF708 ZNF740 ZNF75D ZNF76 ZNF768 ZNF816 ZNF93 ZSCAN29 ZSCAN31 ZSCAN4

Column: Supplementary_Table_4.xlsx-motif_GMP_Lost-Enriched_motifs_under_ATAC-_seq_peaks_lost_in_Runx1ΔGMP_GMPs_relative_to_control
Caption: in peaks that were lost in GMPs when RUNX1 was deleted (Supplemental Fig. S5A; **Supplemental Table S4**)
Genes (39): ARGFX ATF2 ATF4 BATF3 CDX1 CDX4 CEBPA CEBPB CEBPD CEBPE CEBPG CREB1 DBP DUX4 GATA1 GATA2 GATA4 GATA5 GATA6 HLF HNF1A HNF1B JUN JUND LMX1B MEIS1 MEIS2 MNX1 NFIL3 PBX2 RUNX2 RUNX3 TEF TF TRPS1 ZBTB7C ZNF211 ZNF8 ZNF85

Column: Supplementary_Table_4.xlsx-motif_PMN_Gained-Enriched_motifs_under_ATAC-_seq_peaks_gained_in_Runx1ΔGMP_polymorphonuclear_neutrophils_PMN_relative_to_control
Caption: in peaks that were lost in GMPs when RUNX1 was deleted (Supplemental Fig. S5A; **Supplemental Table S4**)
Genes (242): ARGFX BACH2 BATF BATF3 BCL6 BCL6B BNC2 BSX CTCF CTCFL DRGX E2F6 E2F7 EBF1 EBF3 EGR1 EGR3 EHF ELF1 ELF2 ELF3 ELF4 ELK1 ELK3 ELK4 EMX1 EMX2 EN1 EN2 ERF ESRRA ETS1 ETS2 ETV1 ETV2 ETV3 ETV4 ETV6 ETV7 FEV FLI1 FOS FOSL1 FOXD1 FOXF2 FOXG1 FOXI1 FOXK1 FOXL1 FOXO4 FOXO6 FOXP2 FOXP3 GABPA GATA4 GBX1 GBX2 GFI1 GSC2 GSX1 GSX2 HESX1 HNF4A HOXA1 HOXA5 HOXA7 HOXB13 HOXB3 HOXB5 HOXB6 HOXB8 HOXB9 HOXC10 HOXC13 HOXC9 HOXD10 HOXD3 HOXD8 HSF1 HSF2 HSF4 IKZF1 INSM1 IRF2 IRF3 IRF4 IRF5 IRF7 IRF8 IRF9 ISL2 JUNB JUND KLF1 KLF10 KLF11 KLF12 KLF14 KLF15 KLF16 KLF2 KLF3 KLF4 KLF5 KLF6 KLF7 LBX1 LBX2 LHX5 LIN54 LMX1B MAF MAFA MAFK MAZ MEF2A MEF2B MEF2C MEF2D MEOX1 MEOX2 MIXL1 MNX1 MYB MZF1 NFATC3 NFATC4 NFIA NFIB NFIC NFIX NFYA NFYC NHLH2 NKX2-2 NKX6-2 NR1I2 NR3C1 NR3C2 NR4A1 NR4A2 NR5A1 OSR2 OTX2 PATZ1 PAX6 PBX3 PDX1 PITX1 PITX2 PITX3 PLAG1 PRDM1 PRDM9 RARA RARB RARG RBPJ REL RELA RELB RHOXF1 SIX1 SMAD2 SOX12 SOX15 SOX4 SP1 SP2 SP3 SP4 SP5 SP8 SP9 SPIB SPIC STAT1 STAT3 TCF7L2 TEAD4 TF TFAP2A TFAP2B TFAP2C THAP1 TLX2 VAX1 VAX2 VEZF1 VSX1 VSX2 ZBTB12 ZBTB26 ZBTB6 ZBTB7A ZFP14 ZFP42 ZIC1 ZIC4 ZIC5 ZIM3 ZKSCAN3 ZKSCAN5 ZNF135 ZNF136 ZNF140 ZNF148 ZNF16 ZNF189 ZNF214 ZNF257 ZNF263 ZNF281 ZNF282 ZNF317 ZNF320 ZNF324 ZNF331 ZNF341 ZNF343 ZNF384 ZNF416 ZNF418 ZNF449 ZNF454 ZNF460 ZNF528 ZNF530 ZNF549 ZNF574 ZNF667 ZNF675 ZNF680 ZNF682 ZNF684 ZNF701 ZNF707 ZNF708 ZNF740 ZNF768 ZNF816 ZSCAN31

Column: Supplementary_Table_4.xlsx-motif_PMN_lost-Enriched_motifs_under_ATAC-_seq_peaks_lost_in_Runx1ΔGMP_polymorphonuclear_neutrophils_PMN_relative_to_Control_from_TF_footprinting_analysis
Caption: in peaks that were lost in GMPs when RUNX1 was deleted (Supplemental Fig. S5A; **Supplemental Table S4**)
Genes (101): ATF2 ATF3 ATF4 ATOH7 BHLHA15 BHLHE23 CEBPA CEBPG CREB1 CREM DBP DMRT3 DMRTA1 DMRTA2 DMRTC2 EOMES FIGLA FOXA1 FOXA2 FOXA3 FOXB1 FOXC1 FOXH1 GATA5 GLI3 HLF HMBOX1 JDP2 JUN JUNB JUND KLF9 MEIS1 MEIS2 MEIS3 MSANTD3 MSC MXI1 MYOD1 NEUROG1 NEUROG2 NFIL3 NR1D2 NR2C2 OLIG1 OLIG2 OLIG3 ONECUT1 POU1F1 POU2F1 POU2F2 POU2F3 POU3F1 POU3F2 POU3F3 POU3F4 POU4F1 POU4F2 POU4F3 POU5F1 POU5F1B PPARG RFX7 RREB1 RUNX1 RUNX2 RUNX3 SCRT1 SNAI1 SNAI2 SNAI3 SOX13 SOX2 SREBF1 SREBF2 SRF TBR1 TBX15 TBX19 TBX2 TBX4 TBX5 TBXT TEF TF TFAP4 THRB TP53 TP63 TP73 TWIST1 USF1 ZBTB18 ZBTB32 ZEB1 ZNF211 ZNF24 ZNF382 ZNF410 ZNF8 ZSCAN4
